Gene lists read by software from the paper's tables and supplementary files (Rummagene). Names were converted to human gene symbols, whatever the organism studied; row order is not kept.

Genes (927): NTF3, ANTXR2, RP9, CD14, ZNF174, C8B, PDGFRA, PTK2, CDIN1, FAM184A, ID3, TPP1, ID1, ZFP41, BRCA1, PIGC, ARMC1, FCN3, CWC27, MSTO1, ITGA6, CFP, MRO, ACTN2, TIGD1, WDR53, FBLN5, CASK, SLC25A14, LRRN3, ATAD2, CR1, ABL2, SETDB1, TACC3, FDPS, DTL, TOP2A, C21orf91, GRPEL2, LILRB2, CYP1A2, ZNF30, THOC2, TSPYL5, C1orf35, CHAF1A, ZSCAN30, CCN1, NAA40, LIFR, TRIM45, NRG1, SPP2, DNMT3A, PI15, FITM2, ANGEL2, FASTK, TARBP1, CDC20, NNMT, CEP152, CYP4A11, GATA6, MANEAL, SPINK1, LURAP1L, MT1F, MFAP4, CYP2B6, STX6, MYOM2, CDK5, DIAPH3, BMPER, DUSP1, IL1RAP, PRPSAP1, HJURP, RDH16, FEN1, KIF15, APOA5, MTFR2, INTS8, TMEM200C, SAP130, HSDL1, HMMR, CCDC138, TTL, NDEL1, STEAP4, DCUN1D3, SH3YL1, C9, GZMK, MT1H, HHIP, GALNT16, TOMM40L, MRC1, ZSCAN29, TTC39B, SLC25A15, PSPH, SLC38A6, GK, MED19, ASPA, ESRP1, ECT2, MAP4K4, C1RL, ERLIN1, HSD17B2, EGR2, TDO2, CDK5RAP2, MT1HL1, SPATA6L, SOX13, SLC4A2, PSMD4, OGG1, NVL, RAD54B, P4HTM, IL7R, TUBE1, CHST4, MTR, SIK1, VIPR1, LPL, FAM149A, NOX4, RETREG1, NBEA, EML6, NTPCR, ZG16, EPHA2, HK3, C17orf58, CABLES2, FASTKD3, C6orf89, MAGEC2, CCDC86, DYNLT5, PRKAR2A, ATAD5, CBX1, TRIM16, KLRB1, WDCP, PFKFB3, CSRNP1, HGF, RRAGD, TP53I3, LILRB5, CYP4V2, GLMP, CAP2, CDCA5, SUCO, RALBP1, NSD2, SPDL1, APOF, CFD, TRRAP, STAU2, SPATS2, ZMYM3, NFRKB, NECAB3, DROSHA, HHAT, TCHP, TPR, ASPM, GPAA1, SOCS2, PCLAF, CRHBP, GHR, ADGRG7, ABHD2, ZWINT, ADAMTSL2, CCNA2, TBC1D13, SRPX, ANAPC7, EFNA4, JUN, DLL1, RND3, CDKN2C, APIP, SPINT2, CNTN3, CA2, FSAF1, ACTR5, MTIF2, ZNF836, DPT, XPOT, PTPRN2, EIF2D, ZC3HC1, PEMT, ANO3, UTP25, DUSP12, ATF7, ACKR5, HAMP, ZFP3, ADAMTS1, NEIL3, C1orf74, AGPAT2, RUSC1, FBP1, RBBP5, POP5, C1QTNF3, PTTG1, LUM, COL24A1, TIPIN, THBD, GSTZ1, PARP2, TENM1, PARS2, MAVS, FABP1, RCAN1, SPRYD4, DBH, NDC80, USP14, CLDN10, PRICKLE1, PIR, E4F1, TMEM250, KIF23, FLVCR1, SH3BP5L, PRKAR2B, WDR19, KNL1, RHBDD3, RBIS, FIRRM, ZIC2, FANCF, TMEM38B, RBM24, CYP2A6, KDM8, SMC4, MELK, HES6, MT1M, TIGD7, VSIG10, PELI2, TMEM74, SMYD3, CCDC34, CAMSAP2, SLC22A1, FAM50A, TECPR1, FHIT, OSGEPL1, PARPBP, RAB25, SLC41A2, DNASE1L3, CHRM3, BOLA1, SLC27A2, TRIM24, LYSMD4, PDLIM5, TBXA2R, ASS1, ZKSCAN3, MOGAT2, SDS, RIPOR3, GCH1, KCNJ16, HGH1, RPS6KC1, SLC2A9, BGN, FAM149B1, SNRPE, TUBG1, CDCA8, ZFP36, CHTF18, LYVE1, SCRIB, SFRP1, TMC4, GALNT3, SND1, LRRC45, VPS72, UBE2Q1, RASD1, DUSP23, IGF2BP3, SPATA18, FOXO1, RAD51AP1, PLCXD3, COLEC11, METTL13, FNIP1, TMEM106C, AXL, AVL9, AFM, COLEC10, OLFM1, HAL, NEK2, DESI2, WASF1, EPRS1, AVPI1, FOXRED2, GRAMD1C, FREM2, DHX57, SACK1D, CCDC198, PLPP4, ALDOB, MCM3, GPSM2, STMN1, BBS4, MARCO, STXBP6, ALKAL2, TCF21, CAND2, RGS4, EPHA3, IL18RAP, ADAMTS2, CNBP, HEXA, P2RY13, FGFR2, SLC7A2, IL33R, ZWILCH, TRMT6, MAFG, SAC3D1, IRF8, TPX2, ZNF623, CS, CREB3L4, NCSTN, ITGA9, CENPL, ZSCAN9, ATP8B4, RASGEF1B, BRIP1, RPAP1, HGS, MYO10, TCF19, FANCI, TMEM71, SRPK2, INMT, ASPN, ZNF318, CNIH4, MTX1, STOM, ZCCHC9, TGFA, FBXO45, TAX1BP1, CFTR, HOXA13, GREM2, CNTN4, MMUT, ANLN, ENTREP3, AGTR1, CENPU, ESM1, IGFBP3, ARFGEF2, MPC1, VMO1, CENPK, CHTOP, THEM4, IP6K1, NRAS, CETP, MTERF2, TKT, CLSTN2, COA6, UBAP2L, ST6GAL2, CDKN3, FLAD1, OIT3, GRAMD4, NME5, SASS6, KNTC1, TMPRSS2, PTPRS, TMCO1, SPRY2, ZNF789, CDHR2, GPR171, TBX15, FOS, IGFALS, SMIM24, AHCTF1, GPR158, CEP162, RNF125, SLCO1B3, POC1A, CCL19, POLR3F, MS4A7, CCHCR1, CSTF2, CLEC1B, TRIM11, ANGPTL6, SUGP1, DAPK1, SGO2, RFC4, NR2C2AP, CRISPLD2, SLC25A47, CACYBP, JUNB, TCIM, CCDC3, PTGIS, UGGT1, RACGAP1, CXCL12, MAP2K4, TBCE, POLA1, ZBTB18, RMI1, PITPNM3, CPPED1, PHF6, PRSS8, HARS2, MFSD2A, TIMELESS, PIGM, CDCA3, SLC7A11, NUF2, EZH2, SYNPO2, KLF10, EGR1, RBMS3, TFPI2, USP21, IL18R1, ODR4, NSUN5, MAD2L1, TK1, HPS5, CDC37L1, GOLPH3L, TMEM64, PCDH18, LRRC8D, ADK, SLC38A2, DDX39A, ANKRD27, CCL21, CYFIP2, DUSP5, LARP1, CD69, CDH19, PAMR1, GNPNAT1, MRPL9, GLDC, BROX, TXNRD1, RRM2, MASP1, LARS1, CLEC4M, STAB2, CPSF4, SKAP1, KLF6, AKR1D1, FOSB, SMG7, SMAD9, EVC, CENPM, GEMIN6, IRX3, VPS50, MEN1, GAS1, TRIP13, VPS45, NAGPA, NUSAP1, CYP2C18, CELF6, KPNA2, STX4, PRR11, MXRA5, MCM8, MCM7, MT1E, GLS2, DACT1, SLC5A1, PRIM1, NGFR, SERTAD1, PSMB4, TMEM154, HMGXB4, FIGNL1, ILDR2, YKT6, PDE2A, ANXA3, CCT6A, CCBE1, SLC51A, COG2, FEZ1, GABARAPL1, ZSWIM5, KIF18B, CDH1, TMEM69, HAO2, PRELP, ALLC, DCN, NCAPG, FXYD2, TAF1A, ACAA1, GNMT, C11orf96, COX20, PI4KB, CYP2R1, F3, OLFML3, MS4A6A, KLRF1, NSMCE2, NPY1R, CENPE, POLQ, MBL2, KHDC4, ARHGEF39, LIG3, SELP, TCFL5, GOT1, SRXN1, OAT, PRCC, SPC25, NCAPG2, PTN, SCAMP3, CENPW, CFAP251, ZNF691, GADD45B, CD160, CLTRN, PLOD3, MLEC, CLRN3, ENO3, KIF4A, HEATR6, PRUNE1, SEC62, ETS2, IL4R, OIP5, FCN2, CCDC15, DAP3, NUP42, SHPK, FILIP1L, C5orf34, FANCG, PALM2AKAP2, DLG5, EHD3, UBE2C, MT2A, UHRF1, RABIF, ACADS, KAZN, STEAP2, GCDH, PLPP3, DNAAF5, SNX27, CCDC137, CKAP4, PXMP4, SMG5, DLGAP5, CHEK1, EPB41L4A, SACK1F, STIL, KIF20A, RNASEH2A, ETFDH, C7, AIFM2, CYP4F2, INTS7, CDCA2, LPIN2, ZNF398, ELF1, DRC8, SRD5A1, PRC1, LAGE3, SUV39H1, ZSCAN25, CEP55, TTC36, OXLD1, THBS1, NUP133, PXDC1, LONRF1, ACSL1, CLN8, UBQLN4, KIF14, CCDC68, NPLOC4, AQP3, KMO, NUP107, KCNS3, FAM133A, PGBD1, CD1D, YY1AP1, NUDT5, ARRB1, NKIRAS2, RNF180, ADH4, GON4L, IFT25, NFIL3, DEPDC1, RO60, COPA, FOXF1, RBMX2, MYD88, C17orf75, E2F7, GGT5, SPSB2, HELLS, UBE2T, STAT4, TBC1D16, EPCAM, BCO2, CNOT11, BMP5, CLIC6, GNPAT, HEATR1, DONSON, ANGPTL1, FOXM1, KRTCAP3, ECM1, FXYD1, RFX5, GINS1, CYB5R1, CIDEB, AADAT, PLSCR4, GPT2, TBC1D15, SMPX, HPS4, GATAD1, DUS4L, EXOC4, EMILIN1, POLG2, ATOH8, FAM110C, ACACA, SIRT7, GPRASP1, CBFA2T3, FAM20B, EME1, SQLE, CCDC93, CPSF3, GYS2, FMO2, ZFPM2, CLEC4G, PDE7B, PAGE4, LCAT, ANK3, GPC3, TSNAX, PABIR2, ZSCAN21, NOCT, PRKDC, A2M, CD109, SIK3, NAAA, MORC2, TTK, PGLYRP2, TMEM45A, KLHL12, ASL, PTGS2, IRAK3, PLEKHA8, ID2, DACH1, MPHOSPH9, CCNB2, MAP2, PSMG3, TTC13, SF3B4, PCK1, H3C6, XPO5, KIF2C, SIGLEC1, KBTBD11, E2F8, ID4, CD5L, TSEN15, TDRKH, BUB1B, PTH1R, PAXIP1, ZNF692, TACSTD2, TAF6, PIWIL4, TMEM125, EDNRB, DYNC1I1, SEC24B, AGBL5, XDH, GABRP, DNAJC14, PMF1, DNAH12, LTAP1, IPO9, CCDC77, DEDD, RNF43, ANKRD55, CENPF, RHNO1, LY6E, MKI67, PKHD1, MRPS21, SLC4A1AP, ACBD6, OSR2, STEAP3, CCNB1, SP5, KIF11, PBK, SERPINB9, GGTLC1, ZNF280C, GPM6A, CLK2, DTYMK, ZGPAT, CCDC71L, ZKSCAN5, BTG2, TLCD4, BIRC5, EIF5, RIDA, BORA, SUCLG2, GEM, BNIP2, YWHAG, ZNF251, RETREG2, PIAS3, NAT2, PRRC2C, ADAMTS13, CCDC186, CYP39A1, BCS1L, ISX, CDK1, ATXN2, CTH, TIMD4, IER2, SMC2, TAFA5, MT1G, GOT2, ZSCAN2, JCHAIN, THRSP, NSL1, PHYHIPL, AURKA, ZBTB41, LTBP4, ROBO1, GNA14, BDH2, RSPO3, KRTCAP2, ZSWIM6, PLAC8, DUT, GGPS1, MYC, TULP3, RAB20, DHX16, CCDC170, DDX19B, CXCL14, AKIP1, C1orf162, NALCN, CCNE2, PPIP5K1, ANKS1A, MAN1C1, DNAJC13, SPIN3, CIART, TNFRSF10D, NAA20, NCAPD2, FTSJ3, CDA, MT1X, BAG2
Column: 41598_2019_53471_MOESM3_ESM.xlsx-Sheet1-Title
Caption: were biologically relevant to HCC30. Therefore, we also selected the top 1000 (Supplementary Dataset **2**)  Dataset 2

Paper: PMC6872594
